Paper: PMC8466804
Gene lists read by software from the paper's tables and supplementary files (Rummagene). Names were converted to human gene symbols, whatever the organism studied; row order is not kept.

Column: biomedicines-09-01201.nxml--Antigen_Target
Caption: Not many clinical trials of CAR-NK cells against hematological malignancies are listed in clinicaltrials.gov (**Table 3**)  Human trials of CAR-NK cells for hematological malignancies listed at ClinicalTrials.Gov (iPS: induced pluripotent stem)CD22CD19CD19/CD22BCMACD7CD33
Genes (5): CD19, CD22, CD33, CD7, TNFRSF17
